Paper: PMC8897263
Gene lists read by software from the paper's tables and supplementary files (Rummagene). Names were converted to human gene symbols, whatever the organism studied; row order is not kept.

Column: v1.xml-Table_1-Cluster_4
Genes (20): HSPG2, IGFBP7, VWF, VIM, CCN2, FKBP1A, IFITM3, CCN1, SPARCL1, IFI27, CAV1, RPS18, TPT1, EDN1, ACKR1, MGP, TM4SF1, GNG11, SPARC, LGALS1

Column: v1.xml-Table_1-Cluster_24
Genes (20): TGFBR2, CD74, HLA-B, EMCN, PLPP3, NHERF2, SPRY1, IFI27, RNASE1, GNG11, HLA-E, PLPP1, EPAS1, IGFBP5, TM4SF1, TIMP3, IL33R, PLAT, HES1, IFITM3

Column: v1.xml-Table_1-Unnamed_4
Genes (20): HSPG2, IFITM3, A2M, TCF4, PLPP1, VWF, GNG11, RBP7, SPARC, RGCC, GSN, CXCL12, COL15A1, IGFBP7, VIM, FABP4, COL4A1, CAV1, SPARCL1, IFI27
